Paper: PMC12849465
Gene lists read by software from the paper's tables and supplementary files (Rummagene). Names were converted to human gene symbols, whatever the organism studied; row order is not kept.

Column: 12964_2025_Article_2644.nxml-Table_1-Gene
Genes (10): CCNB2, KIF2C, AURKB, CCNA2, RPLP0, KIF4A, FOXM1, BIRC5, CDC20, KIF20A

Column: 12964_2025_2644_MOESM1_ESM.pdf-2-FOXM1
Genes (22): RRM2, OIP5, NUSAP1, CDC20, PRR11, TYMS, ANLN, KIF4A, DLGAP5, AURKB, UBE2C, KIF2C, KIF20A, BIRC5, PBK, CEP55, TPX2, EFEMP1, RAD54L, CCNA2, CCNB2, PRC1

Column: 12964_2025_2644_MOESM1_ESM.pdf-3-BIRC5
Genes (10): RRM2, KIF20A, FOXM1, CEP55, UBE2C, PRC1, CDC20, UHRF1, TYMS, CCNB2
